Gene lists read by software from the paper's tables and supplementary files (Rummagene). Names were converted to human gene symbols, whatever the organism studied; row order is not kept.

Genes (37): IFI6 PUF60 CLDN4 TCEAL4 PBK IDO1 SLC39A4 SNCA S100A11 SLC2A1 CKS2 SFRP1 TK1 PNISR PRAME CBX7 IFI27 CXCR4 EPS8 GFUS CXCL13 PI3 DEFB1 TRIM22 ELF3 KIT GSTP1 MAGEF1 CLDN10 PAK1IP1 VTCN1 FGF13 LYVE1 GET1 ADH1C SPP1 PFN1
Column: 12935_2021_2295_MOESM2_ESM.docx-0-Gene_symbol
Caption: The gene expression profiles and survival information of 3**2**  Additional file 2: Table S2. The results of KM analysis of DEGs of HGSOC based on TCGA database

Genes (11): CXCR4 KIT PI3 SPP1 LYVE1 SLC2A1 FGF13 CXCL13 IDO1 TRIM22 SNCA
Column: 12935_2021_2295_MOESM4_ESM.docx-0-Unnamed_0; 12935_2021_2295_MOESM3_ESM.docx-0-Unnamed_0
Caption: of the expression collinearity between 11 genes and 5 immune checkpoint genes including PDCD1, CD27**4**  Additional file 4: Table S4. The results of relevance analysis between gene expressions and immune checkpoint expressions (all results)

Genes (5): PI3 SPP1 IDO1 TRIM22 CXCL13
Column: 12935_2021_2295_MOESM5_ESM.xlsx-Sheet1-Supplementary_Table_5_Primer_Sequences_in_RT-qPCR; 12935_2021_Article_2295.nxml--Unnamed_0
Caption: A standard three-step real-time PCR program was used with an annealing temperature of **5**  Additional file 5: Table S5. Primer Sequences in RT-qPCR

Genes (28): CLEC4C HLA-E IFNG CD83 CD1A GPR146 PMCH CD2 PRF1 ITM2C VSIR CD4 DDX4 CD40 EVI2B CMA1 IDO1 CD8A IL12RB2 CCL17 B2M PDCD1 BACH2 CCL16 KLRC1 CCL5 CXCL10 BTLA
Column: 12935_2021_2295_MOESM1_ESM.xls-Sheet1-Unnamed_1
Caption: published literatures, and among them there were 569 immune related genes involved (Additional file **1**)  Additional file 1: Table S1. 29 immune signatures represented as 29 different gene sets

Genes (26): GZMA LAIR2 PLAT TPO KLRF1 CCL22 CD1E CXCL13 BANK1 CD226 HLA-A LAG3 CD68 CXCR3 MS4A2 VSIR IFIT1 CD19 LAMP3 CD38 TMPRSS6 SELP TBX21 CD58 HSD17B11 CD274
Column: 12935_2021_2295_MOESM1_ESM.xls-Sheet1-Unnamed_2
Caption: published literatures, and among them there were 569 immune related genes involved (Additional file **1**)  Additional file 1: Table S1. 29 immune signatures represented as 29 different gene sets

Genes (23): TPSAB1 CD160 CXCR5 CD70 THEMIS2 IFIT2 TAP1 SMAD2 CCND1 GZMB BLK CD8B CTSC CLEC5A CD209 CCL1 CD27 LGALS9 CTLA4 TGFBR2 HLA-C KDM6B AHR
Column: 12935_2021_2295_MOESM1_ESM.xls-Sheet1-Unnamed_3
Caption: published literatures, and among them there were 569 immune related genes involved (Additional file **1**)  Additional file 1: Table S1. 29 immune signatures represented as 29 different gene sets

Genes (18): STAT4 IL3RA CXCR6 IFIT3 CXCL2 CXCL10 ICOSLG CD28 GLYR1 LAPTM4B BTLA CCL13 MEGF9 LGMN PDCD1LG2 TNFRSF9 CYBB CD244
Column: 12935_2021_2295_MOESM1_ESM.xls-Sheet1-Unnamed_4
Caption: published literatures, and among them there were 569 immune related genes involved (Additional file **1**)  Additional file 1: Table S1. 29 immune signatures represented as 29 different gene sets

Genes (16): CD274 HLA-DQB1 TFRC CXCL13 CD38 CCL14 CD79A PLAUR ICOS SLAMF1 CD40LG NECTIN3 GATA3 MNDA FUCA1 IRF7
Column: 12935_2021_2295_MOESM1_ESM.xls-Sheet1-Unnamed_5
Caption: published literatures, and among them there were 569 immune related genes involved (Additional file **1**)  Additional file 1: Table S1. 29 immune signatures represented as 29 different gene sets

Genes (17): CTLA4 IRF8 AIM2 NLRP12 ISG20 GPNMB CD80 F5 CXCL9 ICOS IL26 RNF145 HLA-DQB2 TNFSF14 IL12RB2 TGFBR3 CD79B
Column: 12935_2021_2295_MOESM1_ESM.xls-Sheet1-Unnamed_6
Caption: published literatures, and among them there were 569 immune related genes involved (Additional file **1**)  Additional file 1: Table S1. 29 immune signatures represented as 29 different gene sets

Genes (16): TIGIT LTA MX1 SLAMF1 MMP7 HLA-DQA2 FCRL1 TNFSF15 IL11RA HS3ST2 NETO2 GNLY LILRA4 PADI4 PDCD1LG2 HAVCR2
Column: 12935_2021_2295_MOESM1_ESM.xls-Sheet1-Unnamed_7
Caption: published literatures, and among them there were 569 immune related genes involved (Additional file **1**)  Additional file 1: Table S1. 29 immune signatures represented as 29 different gene sets

Genes (16): LAG3 KLRD1 ICAM1 TNFRSF18 MX2 CSF2 GZMB HLA-DQA1 CCL11 ADAT2 PHEX LGMN FCRL3 SELL TNFSF18 TIGIT
Column: 12935_2021_2295_MOESM1_ESM.xls-Sheet1-Unnamed_8
Caption: published literatures, and among them there were 569 immune related genes involved (Additional file **1**)  Additional file 1: Table S1. 29 immune signatures represented as 29 different gene sets

Genes (15): PLD4 IL4I1 TNFSF4 HVCN1 IRF4 HLA-A TRANK1 RSAD2 LAIR1 CD70 MMP9 MX2 IFNG CHST2 TNFRSF25
Column: 12935_2021_2295_MOESM1_ESM.xls-Sheet1-Unnamed_9
Caption: published literatures, and among them there were 569 immune related genes involved (Additional file **1**)  Additional file 1: Table S1. 29 immune signatures represented as 29 different gene sets

Genes (14): TNFRSF4 TIGIT TM4SF19 RALGPS2 TNFSF9 IL33 TNFSF8 HLA-DMA PTCRA TNFSF10 IL12A CTLA4 PRKCQ CXCL9
Column: 12935_2021_2295_MOESM1_ESM.xls-Sheet1-Unnamed_10
Caption: published literatures, and among them there were 569 immune related genes involved (Additional file **1**)  Additional file 1: Table S1. 29 immune signatures represented as 29 different gene sets

Genes (9): ANXA1 IL12B CXCL12 HLA-DOB NFE2L3 TNFRSF8 FCRL5 ICOSLG TNFSF9
Column: 12935_2021_2295_MOESM1_ESM.xls-Sheet1-Unnamed_11
Caption: published literatures, and among them there were 569 immune related genes involved (Additional file **1**)  Additional file 1: Table S1. 29 immune signatures represented as 29 different gene sets

Genes (8): CXCL10 HLA-DRB1 SIRPG LIMA1 TLR2 TNFRSF9 IRF1 KIR3DL1
Column: 12935_2021_2295_MOESM1_ESM.xls-Sheet1-Unnamed_12
Caption: published literatures, and among them there were 569 immune related genes involved (Additional file **1**)  Additional file 1: Table S1. 29 immune signatures represented as 29 different gene sets

Genes (8): PLA2G2D LPXN BMPER HFE IL1R2 PRF1 TNFSF14 CD86
Column: 12935_2021_2295_MOESM1_ESM.xls-Sheet1-Unnamed_13
Caption: published literatures, and among them there were 569 immune related genes involved (Additional file **1**)  Additional file 1: Table S1. 29 immune signatures represented as 29 different gene sets

Genes (7): PDCD1 ICOS ITGA2 BMP8A HLA-B STAT1 IL2RG
Column: 12935_2021_2295_MOESM1_ESM.xls-Sheet1-Unnamed_14
Caption: published literatures, and among them there were 569 immune related genes involved (Additional file **1**)  Additional file 1: Table S1. 29 immune signatures represented as 29 different gene sets

Genes (7): CCL5 CXCL11 HLA-DRB5 TBX21 MX1 LAIR1 HSDL2
Column: 12935_2021_2295_MOESM1_ESM.xls-Sheet1-Unnamed_15
Caption: published literatures, and among them there were 569 immune related genes involved (Additional file **1**)  Additional file 1: Table S1. 29 immune signatures represented as 29 different gene sets

Genes (6): HTATIP2 IL21R HLA-DOA LCK HMOX1 TNFRSF8
Column: 12935_2021_2295_MOESM1_ESM.xls-Sheet1-Unnamed_16
Caption: published literatures, and among them there were 569 immune related genes involved (Additional file **1**)  Additional file 1: Table S1. 29 immune signatures represented as 29 different gene sets

Genes (6): IL17B FKBP1A HLA-DPB1 CD276 TRAF3IP3 TNFSF15
Column: 12935_2021_2295_MOESM1_ESM.xls-Sheet1-Unnamed_17
Caption: published literatures, and among them there were 569 immune related genes involved (Additional file **1**)  Additional file 1: Table S1. 29 immune signatures represented as 29 different gene sets

Genes (6): HLA-DRA CD86 TNFRSF9 TIRAP TIGIT TNFRSF14
Column: 12935_2021_2295_MOESM1_ESM.xls-Sheet1-Unnamed_18
Caption: published literatures, and among them there were 569 immune related genes involved (Additional file **1**)  Additional file 1: Table S1. 29 immune signatures represented as 29 different gene sets

Genes (5): IL33 ILF2 CCR8 MAL IDO2
Column: 12935_2021_2295_MOESM1_ESM.xls-Sheet1-Unnamed_19
Caption: published literatures, and among them there were 569 immune related genes involved (Additional file **1**)  Additional file 1: Table S1. 29 immune signatures represented as 29 different gene sets

Genes (5): CX3CR1 LILRB1 LTA CD276 PTGES
Column: 12935_2021_2295_MOESM1_ESM.xls-Sheet1-Unnamed_20
Caption: published literatures, and among them there were 569 immune related genes involved (Additional file **1**)  Additional file 1: Table S1. 29 immune signatures represented as 29 different gene sets

Genes (6): HLA-F SLC35F2 DOK2 CD40 TNFRSF12A CCR8
Column: 12935_2021_2295_MOESM1_ESM.xls-Sheet1-Unnamed_21
Caption: published literatures, and among them there were 569 immune related genes involved (Additional file **1**)  Additional file 1: Table S1. 29 immune signatures represented as 29 different gene sets

Genes (6): IL21R CD6 TNFSF12 TNFRSF4 SCARB1 HLA-G
Column: 12935_2021_2295_MOESM1_ESM.xls-Sheet1-Unnamed_22
Caption: published literatures, and among them there were 569 immune related genes involved (Additional file **1**)  Additional file 1: Table S1. 29 immune signatures represented as 29 different gene sets

Genes (6): TNFSF14 HLA-DMB PAG1 CD14 CSF3 AHCYL1
Column: 12935_2021_2295_MOESM1_ESM.xls-Sheet1-Unnamed_23
Caption: published literatures, and among them there were 569 immune related genes involved (Additional file **1**)  Additional file 1: Table S1. 29 immune signatures represented as 29 different gene sets

Genes (6): BLNK LAX1 HLA-DPA1 SOCS2 TNFSF4 HHLA2
Column: 12935_2021_2295_MOESM1_ESM.xls-Sheet1-Unnamed_24
Caption: published literatures, and among them there were 569 immune related genes involved (Additional file **1**)  Additional file 1: Table S1. 29 immune signatures represented as 29 different gene sets

Genes (5): ETV7 IFIT3 BMP3 CD244 PLEK
Column: 12935_2021_2295_MOESM1_ESM.xls-Sheet1-Unnamed_25
Caption: published literatures, and among them there were 569 immune related genes involved (Additional file **1**)  Additional file 1: Table S1. 29 immune signatures represented as 29 different gene sets

Genes (5): CX3CL1 CD274 RETNLB BCL2L1 PIK3CD
Column: 12935_2021_2295_MOESM1_ESM.xls-Sheet1-Unnamed_26
Caption: published literatures, and among them there were 569 immune related genes involved (Additional file **1**)  Additional file 1: Table S1. 29 immune signatures represented as 29 different gene sets

Genes (5): SLAMF1 RRAGB BMP5 IFIT2 HAVCR2
Column: 12935_2021_2295_MOESM1_ESM.xls-Sheet1-Unnamed_27
Caption: published literatures, and among them there were 569 immune related genes involved (Additional file **1**)  Additional file 1: Table S1. 29 immune signatures represented as 29 different gene sets

Genes (5): XCL1 ISG15 CD27 ACSL4 CXCR2
Column: 12935_2021_2295_MOESM1_ESM.xls-Sheet1-Unnamed_28
Caption: published literatures, and among them there were 569 immune related genes involved (Additional file **1**)  Additional file 1: Table S1. 29 immune signatures represented as 29 different gene sets

Genes (5): OAS2 CHRNA6 BTLA GPR171 TNFRSF10D
Column: 12935_2021_2295_MOESM1_ESM.xls-Sheet1-Unnamed_29
Caption: published literatures, and among them there were 569 immune related genes involved (Additional file **1**)  Additional file 1: Table S1. 29 immune signatures represented as 29 different gene sets

Genes (5): LGALS9 BATF REL BMP2 XCL2
Column: 12935_2021_2295_MOESM1_ESM.xls-Sheet1-Unnamed_30
Caption: published literatures, and among them there were 569 immune related genes involved (Additional file **1**)  Additional file 1: Table S1. 29 immune signatures represented as 29 different gene sets

Genes (5): OAS3 TMIGD2 CXCL14 TBX21 LAX1
Column: 12935_2021_2295_MOESM1_ESM.xls-Sheet1-Unnamed_31
Caption: published literatures, and among them there were 569 immune related genes involved (Additional file **1**)  Additional file 1: Table S1. 29 immune signatures represented as 29 different gene sets

Genes (5): CD28 ADPRH CCL28 CD44 CD2
Column: 12935_2021_2295_MOESM1_ESM.xls-Sheet1-Unnamed_32
Caption: published literatures, and among them there were 569 immune related genes involved (Additional file **1**)  Additional file 1: Table S1. 29 immune signatures represented as 29 different gene sets

Genes (5): PPARG TNFRSF4 CD48 CXCL3 CD53
Column: 12935_2021_2295_MOESM1_ESM.xls-Sheet1-Unnamed_33
Caption: published literatures, and among them there were 569 immune related genes involved (Additional file **1**)  Additional file 1: Table S1. 29 immune signatures represented as 29 different gene sets

Genes (5): KLHL6 BST2 ANKRD10 BMP6 TNFRSF25
Column: 12935_2021_2295_MOESM1_ESM.xls-Sheet1-Unnamed_34
Caption: published literatures, and among them there were 569 immune related genes involved (Additional file **1**)  Additional file 1: Table S1. 29 immune signatures represented as 29 different gene sets

Genes (5): SLAMF6 CD40LG CCL21 OAS1 CD274
Column: 12935_2021_2295_MOESM1_ESM.xls-Sheet1-Unnamed_35
Caption: published literatures, and among them there were 569 immune related genes involved (Additional file **1**)  Additional file 1: Table S1. 29 immune signatures represented as 29 different gene sets

Genes (5): CASP1 CD40 ADORA2A NOX1 CXCL9
Column: 12935_2021_2295_MOESM1_ESM.xls-Sheet1-Unnamed_36
Caption: published literatures, and among them there were 569 immune related genes involved (Additional file **1**)  Additional file 1: Table S1. 29 immune signatures represented as 29 different gene sets

Genes (5): SIT1 LY75 CCL23 PLA2G2A VTCN1
Column: 12935_2021_2295_MOESM1_ESM.xls-Sheet1-Unnamed_37
Caption: published literatures, and among them there were 569 immune related genes involved (Additional file **1**)  Additional file 1: Table S1. 29 immune signatures represented as 29 different gene sets

Genes (5): CD160 IFIT1 TNFRSF4 NPTN IL6
Column: 12935_2021_2295_MOESM1_ESM.xls-Sheet1-Unnamed_38
Caption: published literatures, and among them there were 569 immune related genes involved (Additional file **1**)  Additional file 1: Table S1. 29 immune signatures represented as 29 different gene sets

Genes (5): IFITM3 SSTR3 CD44 CD79A TNFRSF18
Column: 12935_2021_2295_MOESM1_ESM.xls-Sheet1-Unnamed_39
Caption: published literatures, and among them there were 569 immune related genes involved (Additional file **1**)  Additional file 1: Table S1. 29 immune signatures represented as 29 different gene sets

Genes (5): CD247 TNFSF18 GRSF1 IL17RD IL1RN
Column: 12935_2021_2295_MOESM1_ESM.xls-Sheet1-Unnamed_40
Caption: published literatures, and among them there were 569 immune related genes involved (Additional file **1**)  Additional file 1: Table S1. 29 immune signatures represented as 29 different gene sets

Paper: PMC8567582
